Source: Rummagene, which extracts columns of genes from supplementary tables. Genes are given as human symbols even where the study used another organism, and not in the table's order.

Genes (5): GRM2, GRM7, GRM4, GRM5, GRM3
Column: 41380_2025_3205_MOESM2_ESM.pdf-4-GRIP1

Genes (5): VIRMA, ARFGEF3, KHDC4, TMEM131L, KIAA1549
Column: 41380_2025_3205_MOESM2_ESM.pdf-5-KIAA0232; 41380_2025_3205_MOESM2_ESM.pdf-5-KIAA0232_1

Genes (11): ZNF711, ZNF532, ZNF592, ZNF629, ZNF710, ZNF628, ZNF827, ZNF777, ZNF644, ZNF574, ZNF536
Column: 41380_2025_3205_MOESM2_ESM.pdf-9-ZNF521

Paper: PMC12700815
